Paper: PMC8960272
Gene lists read by software from the paper's tables and supplementary files (Rummagene). Names were converted to human gene symbols, whatever the organism studied; row order is not kept.

Column: fonc-12-832277.nxml--Interacting_proteins
Caption: charged–polar, charged–apolar, polar–polar, polar–apolar, and apolar–apolar interactions was generated in the analysis provided in **Table 4**  Prodigy resultsSLC2A1METIL1RAPNPR3GABRPSLC6A6TMPRSS4CARDSG2CD46CR1(2MCZ)CR1(5FO9)
Genes (9): CD46, DSG2, GABRP, IL1RAP, MET, NPR3, SLC2A1, SLC6A6, TMPRSS4
